Paper: PMC13757280
Source: Rummagene, which extracts columns of genes from supplementary tables. Genes are given as human symbols even where the study used another organism, and not in the table's order.

Column: crc-26-0011_supplementary_table_s2_suppst2.docx-0-Target
Genes (26): CD14, CD226, CD274, TNFRSF18, PECAM1, KLRK1, CD28, PTPRC, CXCR4, DNA2, TIGIT, CD4, CD38, CTLA4, TFRC, TBX21, ICOS, FAS, EOMES, ITGAE, CCR1, GZMB, CD69, ENTPD1, CCR5, FOXP3

Column: crc-26-0011_supplementary_table_s3_suppst3.docx-0-Epitope
Genes (7): CD4, PTPRC, CD69, ITGAE, ENTPD1, CD8A, CD19
